Paper: PMC8560861
Gene lists read by software from the paper's tables and supplementary files (Rummagene). Names were converted to human gene symbols, whatever the organism studied; row order is not kept.

Column: 41419_2021_4318_MOESM2_ESM.xlsx-Overlap_Genome_and_mRNASeq-Table_S1_247_common_elements_in_Genome_and_300_mRNA_genes_of_Heatmap_Figure_4
Caption: the potential for C/EBPδ binding within the proximal gene promotors of 247 genes (Table **S1**)  Table S1
Genes (246): AARS1 ABCC2 ABI3BP AHNAK ALDH1L2 ALDH3A2 ALG6 AP5Z1 APBB3 APC2 ARHGEF3 ARL6IP6 ARRDC4 ATF5 BATF2 BHLHE40 BIRC2 BIRC3 BIRC5 BRI3BP BTG1 BTN2A1 C2CD4C CARS1 CCL20 CCNE2 CCPG1 CD180 CDC25A CDC6 CDCA2 CEBPD CELF2 CELSR2 CENPU CEP192 CHAF1A CHPF2 CLDN1 CNOT6 CUL1 CYB5D1 DACT1 DDIT3 DDX23 DEPDC1B DHDDS DNAJA1 DNAJB5 DNAJB9 DNAJC25 DUSP1 DUSP11 E2F7 E2F8 EAF2 EBI3 EDEM1 EFEMP2 EFNA1 EGF EIF1B EMP1 EMP2 ENTPD7 EPGN EPRS1 F2R F2RL1 FAM111B FAM117B FANCA FANCB FANCL FAT1 FOSB FOXF2 FST FZD2 GAB2 GADD45A GCLM GEM GEMIN4 GINS1 GIPR GJA1 GOPC GORAB GORASP2 GPR39 GYG2 H2AX HABP4 HARS2 HBEGF HEG1 HEMK2 HERPUD1 HK2 HMGA2 HMOX1 HOXC13 HSD17B12 HSPA5 HSPA8 HSPH1 ICAM1 IDH1 IL12A IL21R IL22RA1 IL7R IRF1 IRS1 IRS2 ISG20 JMY KANK1 KBTBD8 KEAP1 KIF18A KIF18B KIFC1 KPNA2 KRCC1 LAMB3 LARP1B LBR LIMD1 LMNB1 LMO4 MAP1LC3B MARCKSL1 MATN2 MCF2L MDC1 MEGF8 MGME1 MID1IP1 MT1X MYCT1 MYL5 NAMPT NBEAL2 NDEL1 NEK2 NEK6 NFE2L1 NFKBIA NFKBIZ NHLRC2 NHSL3 NOTCH1 NR1D1 NUP62 NUSAP1 OSBPL6 PAQR8 PAXIP1 PCGF1 PEX13 PGM3 PIF1 PITPNM2 PKIG PLCXD3 PLK3 PORCN PPP1R15B PRAME PRC1 PRKAB2 PRKAG2 PTGER4 PTPN3 PXK RACGAP1 RALGPS2 REEP3 RGMB RNF139 RNF187 RPS6KL1 RXRA SAT1 SCML2 SEC16A SEC63 SERPINB2 SGK1 SGTB SLC25A24 SLC31A1 SLC39A10 SMAD3 SNN SORBS1 SP140 SPIN3 SPRY2 SPTY2D1 SREBF1 SRGN ST6GALNAC4 SUMO2 SUPV3L1 SYT11 TFAP2A TFAP4 TIPE1 TLCD5 TMEM164 TMEM245 TMF1 TNFAIP2 TNFRSF10B TNFRSF21 TOX4 TRERF1 TRIB2 TRIB3 TSC22D1 TUBB4B UBASH3B UNC13A UPP1 USP36 VCPKMT VEGFA VGF WDR81 WIPI1 WTAP XBP1 YIPF2 ZC3H12A ZC3H6 ZCCHC7 ZNF114 ZNF263 ZNF267 ZNF404 ZNF57 ZNF69 ZNF77
